Source: Rummagene, which extracts columns of genes from supplementary tables. Genes are given as human symbols even where the study used another organism, and not in the table's order.

Genes (6): KCNQ2, KCNQ5, KCNQ3, S1PR2, S1PR1, S1PR3
Column: 12916_2024_3722_MOESM1_ESM.docx-1-Target

Paper: PMC11533282
